Paper: PMC4537869
Source: Rummagene, which extracts columns of genes from supplementary tables. Genes are given as human symbols even where the study used another organism, and not in the table's order.

Column: main.nxml--Gene_name
Caption: the three tools, we found that 54 genes (referred to as ALL prioritized genes, **Table 3**)  Prioritized candidate genes common to ENDEAVOUR, DIR, TOPPGENE toolsCDK6CSNK1EDVL2GNPTABMYBNONOSETTCF3SPTBN1TP53BP1YY1Number of genes = 11
Genes (14): RPL23A, RPL27A, RPL7A, RPL32, RPL41, EEF1A1, RPLP0, ACTB, RPL30, RPL13A, HBB, RPL3, RPLP1, RPL9

Column: main.nxml--Gene_name_1
Genes (15): RPS10, RPS17, RPS18, RPS23, RPS14, UBB, RPS29, RPS12, TPT1, UBC, RPS27, RPS3A, RPS15, RPS11, RPS6

Column: main.nxml--T-ALL_only
Genes (15): FGFR1, CD3E, GATA3, HDAC1, ABI2, CD3D, CTCF, ADA, CD81, BMI1, ILF3, HNRNPR, KDM1A, DNTT, FUBP1

Column: main.nxml--B-ALL_only
Genes (15): KMT2A, TRRAP, SMO, SMAD2, ZAP70, LCK, MAP4K1, TCF7, TCEA2, KHDRBS1, NSD2, PTMA, TFDP2, MEN1, NPM1

Column: main.nxml--Both_B-ALL_T-ALL
Genes (13): INSR, MEF2C, PHB1, BCR, CDK9, CHD4, PARP1, NR3C1, ETS2, NRIP1, BLNK, PMAIP1, SOX4

Column: main.nxml--Unnamed_3
Genes (11): CDK6, MYB, SET, CSNK1E, DVL2, YY1, TP53BP1, SPTBN1, TCF3, NONO, GNPTAB
